Paper: PMC8316479
Gene lists read by software from the paper's tables and supplementary files (Rummagene). Names were converted to human gene symbols, whatever the organism studied; row order is not kept.

Column: 41467_2021_24876_MOESM4_ESM.xlsx-BRAF_V600E_GFP-vs_CTRL-Unnamed_0
Caption: Supplementary Data 1
Genes (125): ACKR1 ACTN2 ADAM19 ADAMTS14 ALAS2 ANKRD22 APCDD1L ARFGEF3 BIRC3 CAV2 CCL17 CCL2 CCL4 CCL7 CCND1 CD274 CD276 CD40 CD9 CHI3L1 COXFA4L3 CPNE3 CRABP2 CST6 CXCL10 DBN1 DCSTAMP DPP4 DSC2 EBI3 ECM1 EMILIN1 EMP2 ENPP2 EPSTI1 FCER1A FSCN1 GBP2 GFPT2 HBB HIF1A HSPB7 HTRA3 HYAL1 ICAM1 IFI6 IFIT3 IFITM1 IGFBP6 IL1R1 IL22RA2 IL2RA IL32 IL4I1 ISG15 ISG20 ITGA3 ITGAV JAK3 LAMP3 LAP3 LIF LOXL2 LY6E MAOA MB21D2 MMP1 MMP10 MMP19 MMP3 MOCOS MT1F MT1H MX1 MYEOV NCOA7 NDFIP2 NDRG4 NT5E OAS2 OAS3 OASL OPTN PARM1 PARP9 PDLIM4 PID1 PLEK2 PLEKHF1 PLEKHG1 PLS3 PLSCR1 PPL PPM1N PRR29 PTPRK RAB7B REM1 RFTN2 RPS6KA2 SDC2 SDC4 SERPINB9 SERPINE1 SH3GL2 SLAMF7 SLAMF8 SLC20A1 SLC22A1 STAT1 STEAP1B STEAP4 TACC2 TBC1D4 TEAD1 TFPI2 TFRC THRB TNC TNFAIP6 TNFRSF11B TNFRSF4 TNIP3 TRAF1 VCAM1
